Paper: PMC12076840
Gene lists read by software from the paper's tables and supplementary files (Rummagene). Names were converted to human gene symbols, whatever the organism studied; row order is not kept.

Column: 12958_2025_1406_MOESM1_ESM.xlsx-Table_S6-Unnamed_1
Genes (920): AAGAB, ABCG1, ABHD17A, ABHD17C, ACAD10, ACCS, ACP2, ACP5, ACVR1, ADAM15, ADAM28, ADAT3, ADCY3, ADGRE5, ADRB2, AGBL2, AGK, AGPAT4, AGTRAP, AHNAK, AIM2, AK5, AKIP1, AKR1C3, ALDH2, ALPK1, AMIGO1, AMIGO3, AMPD2, AMT, AMZ2, ANAPC7, ANG, ANKRD28, ANKRD55, ANTXR2, ANXA1, ANXA2, ANXA4, ANXA5, AP5B1, APBA2, APCDD1, APEH, APOBR, APOC1, APOE, APOL2, APOL3, ARF3, ARG2, ARHGAP1, ARHGEF40, ARIH2, ARK2C, ARPC3, ARSG, ASIP, ATF7IP, ATP2A1, ATP2A2, ATP2B1, ATP2B4, ATP5MC1, ATP8B3, ATXN2, ATXN2L, AXIN2, AZIN2, B4GALT4, BAIAP2, BAIAP3, BANF1, BANK1, BATF2, BCKDK, BCL11A, BCL11B, BCL2, BEST1, BFSP1, BHLHE40, BIVM, BKGD, BLK, BLNK, BPTF, BRAP, BRINP3, BTBD2, BTLA, BTN3A1, BTN3A3, C11orf24, C12orf75, C12orf76, C14orf132, C15orf61, C17orf58, C1QB, C1QTNF4, C1orf167, C4BPA, CAB39, CACNA1E, CACNA1I, CACNB3, CALCOCO2, CALHM2, CALHM6, CALML4, CAMK2N1, CAMKV, CAPN1, CARNS1, CASP1, CAST, CCDC191, CCDC50, CCDC85B, CCDC85C, CCDC97, CCK, CCN3, CCND2, CCNT2, CCR1, CD19, CD22, CD274, CD34, CD38, CD46, CD55, CD58, CD6, CD69, CD7, CD79A, CD79B, CD83, CD8A, CD99, CDCA7, CDH2, CDHR4, CDKN1A, CEBPE, CELF1, CELSR2, CENPO, CERS5, CFAP119, CFAP45, CFL1, CHCHD7, CHN1, CIB2, CKB, CLC, CLCN6, CLN3, CLN6, CNIH4, CNTNAP2, CNTNAP3, COBL, COBLL1, COCH, COL19A1, COLQ, CORO1A, CPPED1, CPSF7, CPVL, CR2, CRACDL, CRB2, CRIP1, CTNNA1, CTSA, CTSB, CTSF, CTSW, CUEDC1, CUX2, CXCL10, CXCL9, CXCR5, CYB561, CYFIP2, CYP1B1, CYP2S1, CYP46A1, CYTH1, CYYR1, DAG1, DARS1, DDB2, DDIT4, DENND1A, DENND2D, DENND5A, DEUP1, DHRS12, DHRS3, DHRS9, DHX34, DMPK, DMWD, DNAJB5, DNAJC1, DNAJC10, DNAJC27, DNAJC5, DNASE1L3, DNMT3A, DOCK10, DOCK9, DPP4, DPYD, DPYSL2, DRD4, DSTN, DUSP18, DUSP22, DUSP3, DYNC1LI1, DYNC2I2, DYRK1B, DYSF, DZIP3, EBF1, ECHDC2, ECT2, EDC4, EEIG1, EEIG2, EFEMP2, EFHC1, EFHD2, EFNA1, EFR3B, EHD1, EIF3C, EIF3CL, ELAPOR1, EML2, EML4, EMP1, EMP3, EPB41L3, EPG5, EPHA1, EPHB1, EPHX2, EPSTI1, ERAP2, ERBB4, ERCC1, ERI1, ETV7, EXOC6, EZR, F12, FAM167A, FAM171A1, FAM180B, FAM216A, FAM241B, FAM53B, FAM86B1, FAM89B, FANCA, FAR2, FBLN5, FBLN7, FBRS, FBXL17, FBXO46, FCER2, FCGR1A, FCGR2B, FCRL5, FCRLA, FDFT1, FIBP, FKBP11, FNBP4, FOS, FOSB, FOSL1, FRAT1, FRMPD3, FUZ, FYB1, GABARAPL1, GADD45B, GALC, GALK1, GALNT12, GAS6, GAS7, GBP1, GBP2, GBP5, GDE1, GGT5, GIMAP5, GIMAP6, GIP, GIPR, GIT2, GLB1L2, GLRX, GLTP, GMPPB, GNAI3, GNAT2, GNGT2, GPER1, GPN3, GPR162, GPR61, GPR65, GPRC5B, GPX1, GRAMD1C, GRB10, GRINA, GRPEL2, GSAP, GSDMD, GSN, GSTM1, GSTM2, GSTM3, GSTM4, GZMH, HAPLN3, HECTD4, HEMK1, HERPUD1, HIPK1, HIPK2, HIPK3, HKDC1, HMGXB4, HOOK1, HOXB2, HOXB4, HRK, HS3ST1, HSD3B7, HVCN1, HYAL3, ICAM1, ICAM2, IDO1, IDS, IFI44L, IFNLR1, IFT38, IFT81, IGF2BP1, IL11RA, IL12RB2, IL15, IL15RA, IL18BP, IL18R1, IL18RAP, IL1RAP, IL27, IL2RB, INKA1, INKA2, INO80E, INPP1, INPP4B, INSIG1, IP6K1, IPCEF1, IQCK, IQCN, IQGAP2, IRAG1, IRF4, IRF7, IRF8, ISM1, ITGA5, ITGAL, ITGAM, ITGAX, ITK, ITM2C, JAK2, JAML, JCHAIN, JMJD1C, JUN, JUND, KARS1, KAT8, KBTBD4, KCNA5, KCNH8, KCNJ15, KCNK10, KCNK17, KCNK7, KCTD10, KDM2A, KIAA2013, KIF3B, KLF16, KLF4, KLF6, KLHDC8B, KLHL14, KLHL3, KLRB1, KNOP1, KPNA2, KPNB1, KRAS, KRT5, L1TD1, LAG3, LAMA5, LAMC1, LAMP5, LAP3, LAT, LCT, LDB2, LDHB, LDLRAP1, LEF1, LEPROTL1, LGALS1, LGALS12, LGALS3BP, LILRA4, LMCD1, LMNA, LMTK2, LNPEP, LPCAT2, LPGAT1, LRFN2, LRIG1, LRRFIP1, LTBP3, LY6E, LYPD2, MACF1, MADD, MAL, MAP2K5, MAP3K11, MAP3K19, MAPK14, MAPK3, MAPKAPK3, MAPKAPK5, MAPRE3, MCL1, MCM6, MCOLN3, MCTP1, MDFIC, MED25, MEF2C, MFHAS1, MFN2, MINDY1, MLKL, MLLT10, MMP9, MON1A, MORC2, MOV10, MRE11, MS4A1, MS4A4A, MS4A6A, MS4A7, MSRA, MSRB2, MST1, MST1R, MT2A, MTCH2, MTHFR, MTMR10, MTMR9, MTSS1, MTX1, MUC1, MUS81, MVP, MXD1, MYBL1, MYBPC3, MYLIP, MYOF, MZB1, N4BP2L1, NAA25, NAA80, NCAM1, NCAPG, NCKAP5L, NCOA1, NDRG2, NDUFS3, NEBL, NECTIN2, NEGR1, NEIL2, NELL2, NET1, NFATC2IP, NFIX, NFKB1, NHSL2, NLRC5, NLRP7, NOD2, NOL4L, NPC1, NPIPB6, NPIPB7, NPPA, NR1H3, NR3C2, NR4A2, NRP1, NRXN3, NSMAF, NT5E, NUAK1, NUB1, NUMA1, NUMB, NUP160, NUPR1, OAS2, OBSCN, OPRL1, OSBPL10, OTOF, OXER1, OXNAD1, P2RY14, P3H2, P4HTM, PACSIN1, PACSIN2, PALD1, PANX1, PARM1, PARP14, PARP3, PARP9, PATJ, PATL2, PAX5, PBXIP1, PCDH17, PCED1B, PCSK1, PDCD1LG2, PDE7B, PDLIM1, PEX2, PGD, PGLYRP1, PGS1, PHETA1, PHEX, PHKG2, PHOSPHO1, PIAS1, PIGB, PIK3R1, PINX1, PLAAT4, PLCG1, PLD1, PLEKHB1, PLOD1, PMEPA1, PMP22, PNOC, PNPLA6, POC5, POLA2, POLB, POLD3, POMC, PPARG, PPP1CC, PPP1R3B, PPP4C, PPP4R1, PPTC7, PRKCA, PRR14, PRSS23, PRSS33, PRSS36, PRSS53, PSMB10, PSMC3, PSME1, PSME2, PSRC1, PTGS2, PTPMT1, PTPN11, PTPN4, PTPRJ, PTPRK, PTPRS, PTRHD1, R3HDM1, RAB11A, RAB11FIP5, RAB20, RAB3GAP1, RABAC1, RABEP2, RABGAP1L, RAD9B, RALGDS, RALGPS2, RAP2A, RAPGEF2, RAPSN, RASD1, RASGEF1A, RASGRF2, RBBP8, RBM47, RBM6, RCAN3, REC8, RELL1, REXO1, RFX2, RGL4, RGS1, RGS2, RGS9, RHOB, RHOBTB3, RIC3, RIMS3, RIN1, RIOK3, RIPK2, RIPOR2, RMC1, RMDN3, RNASEH2C, RNF123, RNF141, RNF144A, RNF40, RNGTT, RP1L1, RPGR, RPL27A, RPL6, RRAGD, RRM2, RRP12, RSBN1, RTN1, RTP5, RUBCNL, RUNX2, S100A10, S100A4, SAC3D1, SAMD9L, SARS1, SART1, SASH1, SBK1, SCAMP4, SCAMP5, SCARA5, SCARF1, SCT, SDSL, SEC16B, SECTM1, SEL1L3, SELENOS, SEPHS2, SEPTIN11, SERPINE2, SERPING1, SERTAD2, SETBP1, SETD1A, SFMBT1, SFTPD, SGCE, SGF29, SH2B1, SH2B3, SH2D1B, SH3BP4, SH3GLB1, SH3RF2, SHD, SHISA5, SIGLEC6, SIPA1, SIRPG, SKIDA1, SKOR1, SLC12A3, SLC12A6, SLC15A4, SLC16A10, SLC20A1, SLC22A17, SLC29A1, SLC31A2, SLC35D1, SLC35D4, SLC35F3, SLC35G5, SLC36A4, SLC39A8, SLC7A5, SLC7A6, SLK, SMCO4, SMPD3, SNF8, SNX10, SNX15, SNX2, SNX32, SORT1, SOX7, SOX8, SPART, SPATS2L, SPDYC, SPI1, SPNS1, SQLE, SQOR, SRBD1, SRC, SREBF1, STAT1, STAT4, STAT5A, STK33, STN1, STX4, STXBP5, SULF2, SULT1A1, SULT1A2, SUSD3, SWAP70, SYMPK, SYNE2, SYT17, TAF1D, TAGAP, TAGLN2, TAMM41, TAPBPL, TBC1D2B, TBC1D31, TBC1D9, TBX6, TCF3, TCF4, TCF7L2, TCHP, TCL1A, TCL1B, TCP11L2, TCTN1, TEDC1, TESPA1, TEX2, TFAP2E, TGIF1, THBS3, TIFAB, TIGIT, TIMM10, TIPARP, TLR9, TM9SF4, TMC6, TMEM106B, TMEM11, TMEM116, TMEM131L, TMEM163, TMEM200A, TMEM204, TMEM41B, TMEM43, TMEM51, TMEM70, TMEM71, TMEM9B, TMX4, TNFRSF13B, TNFRSF13C, TNFRSF14, TNFRSF17, TNFRSF25, TOMM40, TOP6BL, TOX2, TP53I3, TP53INP2, TPM2, TPPP3, TRAFD1, TRAIP, TRAK1, TRANK1, TREM1, TRIM21, TRIM66, TRIM8, TRPC1, TRPM4, TRPS1, TRPV4, TSC22D3, TSEN2, TSHZ2, TSPAN13, TSPAN18, TSPAN2, TTC21A, TTC7A, TUBA1A, TUBA1C, TUBB6, TUFM, TXK, TXNDC5, UBA7, UBASH3A, UBE2A, UBE2J1, UBE2L6, UBE2Z, UBXN2A, UBXN4, UCP2, UGCG, ULK4, UPP1, VAMP5, VASP, VCAN, VCPIP1, VIM, VKORC1, VPREB3, VPS29, VPS35L, VPS37C, VPS9D1, VSIG10, WARS1, WDFY1, WDFY2, WDR19, WDR6, WEE1, WHRN, WIPI1, WSB2, WWP1, XKR6, XPC, XPO6, XRN1, YPEL3, YWHAH, YWHAQ, ZCCHC14, ZDHHC1, ZDHHC23, ZEB2, ZFHX3, ZFP64, ZMIZ1, ZNF227, ZNF285, ZNF296, ZNF337, ZNF668, ZNF683, ZNF688, ZNF689, ZNF785, ZNF800, ZRANB3

Column: 12958_2025_1406_MOESM1_ESM.xlsx-Table_S6-Unnamed_2
Genes (917): AAGAB, ABCG1, ABHD17A, ABHD17C, ACAD10, ACCS, ACP2, ACP5, ACVR1, ADAM15, ADAM28, ADAT3, ADCY3, ADRB2, AGBL2, AGK, AGPAT4, AGTRAP, AHNAK, AIM2, AK5, AKIP1, AKR1C3, ALDH2, ALPK1, AMIGO1, AMIGO3, AMPD2, AMT, AMZ2, ANAPC7, ANG, ANKRD28, ANKRD55, ANTXR2, ANXA1, ANXA2, ANXA4, ANXA5, AP5B1, APBA2, APCDD1, APEH, APOBR, APOC1, APOE, APOL2, APOL3, ARF3, ARG2, ARHGAP1, ARHGEF40, ARIH2, ARK2C, ARPC3, ARSG, ASIP, ATF7IP, ATP2A1, ATP2A2, ATP2B1, ATP2B4, ATP5MC1, ATP8B3, ATXN2, ATXN2L, AXIN2, B4GALT4, BAIAP2, BAIAP3, BANF1, BANK1, BATF2, BCKDK, BCL11A, BCL11B, BCL2, BEST1, BFSP1, BHLHE40, BIVM, BKGD, BLK, BLNK, BPTF, BRAP, BRINP3, BTBD2, BTLA, BTN3A1, BTN3A3, C11orf24, C12orf75, C12orf76, C14orf132, C15orf61, C17orf58, C1QB, C1QTNF4, C1orf167, C4BPA, CAB39, CACNA1E, CACNA1I, CACNB3, CALCOCO2, CALHM2, CALHM6, CALML4, CAMK2N1, CAMKV, CAPN1, CARNS1, CASP1, CAST, CCDC191, CCDC50, CCDC85B, CCDC85C, CCDC97, CCK, CCND2, CCNT2, CCR1, CD19, CD22, CD274, CD34, CD38, CD46, CD55, CD58, CD6, CD69, CD7, CD79A, CD79B, CD83, CD8A, CD99, CDCA7, CDH2, CDHR4, CDKN1A, CEBPE, CELF1, CELSR2, CENPO, CERS5, CFAP119, CFAP45, CFL1, CHCHD7, CHN1, CIB2, CKB, CLC, CLCN6, CLN3, CLN6, CNIH4, CNTNAP2, CNTNAP3, COBL, COBLL1, COCH, COL19A1, COLQ, CORO1A, CPPED1, CPSF7, CPVL, CR2, CRACDL, CRB2, CRIP1, CTNNA1, CTSA, CTSB, CTSF, CTSW, CUEDC1, CUX2, CXCL10, CXCL9, CXCR5, CYB561, CYFIP2, CYP1B1, CYP2S1, CYP46A1, CYTH1, CYYR1, DAG1, DARS1, DDB2, DDIT4, DENND1A, DENND2D, DENND5A, DEUP1, DHRS12, DHRS3, DHRS9, DHX34, DMPK, DMWD, DNAJB5, DNAJC1, DNAJC10, DNAJC27, DNAJC5, DNASE1L3, DNMT3A, DOCK10, DOCK9, DPP4, DPYD, DPYSL2, DRD4, DSTN, DUSP18, DUSP22, DUSP3, DYNC1LI1, DYNC2I2, DYRK1B, DYSF, DZIP3, EBF1, ECHDC2, ECT2, EDC4, EEIG1, EEIG2, EFEMP2, EFHC1, EFHD2, EFNA1, EFR3B, EHD1, EIF3C, EIF3CL, ELAPOR1, EML2, EML4, EMP1, EMP3, EPB41L3, EPG5, EPHA1, EPHB1, EPHX2, EPSTI1, ERAP2, ERBB4, ERCC1, ERI1, ETV7, EXOC6, EZR, F12, FAM167A, FAM171A1, FAM180B, FAM216A, FAM241B, FAM53B, FAM86B1, FAM89B, FANCA, FAR2, FBLN5, FBLN7, FBRS, FBXL17, FBXO46, FCER2, FCGR1A, FCGR2B, FCRL5, FCRLA, FDFT1, FIBP, FKBP11, FNBP4, FOS, FOSB, FOSL1, FRAT1, FRMPD3, FUZ, FYB1, GABARAPL1, GADD45B, GALC, GALK1, GALNT12, GAS6, GAS7, GBP1, GBP2, GBP5, GDE1, GGT5, GIMAP5, GIMAP6, GIP, GIPR, GIT2, GLB1L2, GLRX, GLTP, GMPPB, GNAI3, GNAT2, GNGT2, GPER1, GPN3, GPR162, GPR61, GPR65, GPRC5B, GPX1, GRAMD1C, GRB10, GRINA, GRPEL2, GSAP, GSDMD, GSN, GSTM1, GSTM2, GSTM3, GSTM4, GZMH, HAPLN3, HECTD4, HEMK1, HERPUD1, HIPK1, HIPK2, HIPK3, HKDC1, HMGXB4, HOOK1, HOXB2, HOXB4, HRK, HS3ST1, HSD3B7, HVCN1, HYAL3, ICAM1, ICAM2, IDO1, IDS, IFI44L, IFNLR1, IFT38, IFT81, IGF2BP1, IL11RA, IL12RB2, IL15, IL15RA, IL18BP, IL18R1, IL18RAP, IL1RAP, IL27, IL2RB, INKA1, INKA2, INO80E, INPP1, INPP4B, INSIG1, IP6K1, IPCEF1, IQCK, IQCN, IQGAP2, IRAG1, IRF4, IRF7, IRF8, ISM1, ITGA5, ITGAL, ITGAM, ITGAX, ITK, ITM2C, JAK2, JAML, JCHAIN, JMJD1C, JUN, JUND, KARS1, KAT8, KBTBD4, KCNA5, KCNH8, KCNJ15, KCNK10, KCNK17, KCNK7, KCTD10, KDM2A, KIAA2013, KIF3B, KLF16, KLF4, KLF6, KLHDC8B, KLHL14, KLHL3, KLRB1, KNOP1, KPNA2, KPNB1, KRAS, KRT5, L1TD1, LAG3, LAMA5, LAMC1, LAMP5, LAP3, LAT, LCT, LDB2, LDHB, LDLRAP1, LEF1, LEPROTL1, LGALS1, LGALS12, LGALS3BP, LILRA4, LMCD1, LMNA, LMTK2, LNPEP, LPCAT2, LPGAT1, LRFN2, LRIG1, LRRFIP1, LTBP3, LY6E, LYPD2, MACF1, MADD, MAL, MAP2K5, MAP3K11, MAP3K19, MAPK14, MAPK3, MAPKAPK3, MAPKAPK5, MAPRE3, MCL1, MCM6, MCOLN3, MCTP1, MDFIC, MED25, MEF2C, MFHAS1, MFN2, MINDY1, MLKL, MLLT10, MMP9, MON1A, MORC2, MOV10, MRE11, MS4A1, MS4A4A, MS4A6A, MS4A7, MSRA, MSRB2, MST1, MST1R, MT2A, MTCH2, MTHFR, MTMR10, MTMR9, MTSS1, MTX1, MUC1, MUS81, MVP, MXD1, MYBL1, MYBPC3, MYLIP, MYOF, MZB1, N4BP2L1, NAA25, NCAM1, NCAPG, NCKAP5L, NCOA1, NDRG2, NDUFS3, NEBL, NECTIN2, NEGR1, NEIL2, NELL2, NET1, NFATC2IP, NFIX, NFKB1, NHSL2, NLRC5, NLRP7, NOD2, NOL4L, NPC1, NPIPB6, NPIPB7, NPPA, NR1H3, NR3C2, NR4A2, NRP1, NRXN3, NSMAF, NT5E, NUAK1, NUB1, NUMA1, NUMB, NUP160, NUPR1, OAS2, OBSCN, OPRL1, OSBPL10, OTOF, OXER1, OXNAD1, P2RY14, P3H2, P4HTM, PACSIN1, PACSIN2, PALD1, PANX1, PARM1, PARP14, PARP3, PARP9, PATJ, PATL2, PAX5, PBXIP1, PCDH17, PCED1B, PCSK1, PDCD1LG2, PDE7B, PDLIM1, PEX2, PGD, PGLYRP1, PGS1, PHETA1, PHEX, PHKG2, PHOSPHO1, PIAS1, PIGB, PIK3R1, PINX1, PLAAT4, PLCG1, PLD1, PLEKHB1, PLOD1, PMEPA1, PMP22, PNOC, PNPLA6, POC5, POLA2, POLB, POLD3, POMC, PPARG, PPP1CC, PPP1R3B, PPP4C, PPP4R1, PPTC7, PRAG1, PRKCA, PRR14, PRSS23, PRSS33, PRSS36, PRSS53, PSMB10, PSMB3, PSMC3, PSME1, PSME2, PSRC1, PTGS2, PTPMT1, PTPN11, PTPN4, PTPRJ, PTPRK, PTPRS, PTRHD1, R3HDM1, RAB11A, RAB11FIP5, RAB20, RAB3GAP1, RABAC1, RABEP2, RABGAP1L, RAD9B, RALGDS, RALGPS2, RAP2A, RAPGEF2, RAPSN, RASD1, RASGEF1A, RASGRF2, RASSF5, RBBP8, RBM47, RBM6, RCAN3, REC8, RELL1, REXO1, RFX2, RGL4, RGS1, RGS2, RGS9, RHOB, RHOBTB3, RIC3, RIMS3, RIN1, RIOK3, RIPK2, RIPOR2, RMC1, RMDN3, RNASEH2C, RNF123, RNF141, RNF144A, RNF40, RNGTT, RP1L1, RPGR, RPL27A, RPL6, RRAGD, RRM2, RRP12, RSBN1, RTN1, RUBCNL, RUNX2, S100A10, S100A4, SAC3D1, SAMD9L, SART1, SASH1, SBK1, SCAMP4, SCAMP5, SCARA5, SCARF1, SCT, SDSL, SEC16B, SECTM1, SEL1L3, SELENOS, SEPHS2, SEPTIN11, SERPINE2, SERPING1, SERTAD2, SETBP1, SETD1A, SFMBT1, SFTPD, SGCE, SGF29, SH2B1, SH2B3, SH2D1B, SH3BP4, SH3GLB1, SH3RF2, SHD, SHISA5, SIGLEC6, SIPA1, SIRPG, SKIDA1, SKOR1, SLC12A3, SLC12A6, SLC15A4, SLC16A10, SLC20A1, SLC22A17, SLC29A1, SLC31A2, SLC35D1, SLC35D4, SLC35F3, SLC35G5, SLC36A4, SLC39A8, SLC7A5, SLC7A6, SLK, SMCO4, SMPD3, SNF8, SNX10, SNX15, SNX2, SNX32, SORT1, SOX7, SOX8, SPART, SPATS2L, SPDYC, SPI1, SPNS1, SQLE, SQOR, SRBD1, SRC, SREBF1, STAT1, STAT4, STAT5A, STK33, STN1, STX4, STXBP5, SULF2, SULT1A1, SULT1A2, SUSD3, SWAP70, SYMPK, SYNE2, SYT17, TAF1D, TAGAP, TAGLN2, TAMM41, TAPBPL, TBC1D2B, TBC1D31, TBC1D9, TBX6, TCF3, TCF4, TCF7L2, TCHP, TCL1A, TCL1B, TCP11L2, TCTN1, TEDC1, TESPA1, TEX2, TFAP2E, TGIF1, THBS3, TIFAB, TIGIT, TIMM10, TIPARP, TLR9, TM9SF4, TMC6, TMEM106B, TMEM11, TMEM116, TMEM131L, TMEM163, TMEM200A, TMEM204, TMEM41B, TMEM43, TMEM51, TMEM70, TMEM71, TMEM9B, TMX4, TNFRSF13B, TNFRSF13C, TNFRSF14, TNFRSF17, TNFRSF25, TOMM40, TOP6BL, TOX2, TP53I3, TP53INP2, TPM2, TPPP3, TRAFD1, TRAIP, TRAK1, TRANK1, TREM1, TRIM21, TRIM66, TRIM8, TRPC1, TRPM4, TRPS1, TRPV4, TSC22D3, TSEN2, TSHZ2, TSPAN13, TSPAN18, TSPAN2, TTC21A, TTC7A, TUBA1A, TUBA1C, TUBB6, TUFM, TXK, TXNDC5, UBA7, UBASH3A, UBE2A, UBE2J1, UBE2L6, UBE2Z, UBXN2A, UBXN4, UCP2, UGCG, ULK4, UPP1, VAMP5, VASP, VCAN, VCPIP1, VIM, VKORC1, VPREB3, VPS29, VPS35L, VPS37C, VPS9D1, VSIG10, WARS1, WDFY1, WDFY2, WDR19, WDR6, WEE1, WHRN, WIPI1, WSB2, WWP1, XKR6, XPC, XPO6, XRN1, YPEL3, YWHAH, YWHAQ, ZCCHC14, ZDHHC1, ZDHHC23, ZEB2, ZFHX3, ZFP64, ZMIZ1, ZNF227, ZNF285, ZNF296, ZNF337, ZNF668, ZNF683, ZNF688, ZNF689, ZNF785, ZNF800, ZRANB3

Column: 12958_2025_1406_MOESM1_ESM.xlsx-Table_S12-Unnamed_2
Genes (7): CSK, EVI2A, MCM6, MFHAS1, MRPL33, NF1, ULK3

Column: 12958_2025_1406_MOESM1_ESM.xlsx-Table_S12-Unnamed_4
Genes (8): CSK, EVI2A, MCM6, MFHAS1, MRPL33, MRPL34, NF1, ULK3
